Source: Rummagene, which extracts columns of genes from supplementary tables. Genes are given as human symbols even where the study used another organism, and not in the table's order.

Genes (27): ACACA, ALDH1B1, APOB, C1QC, CA3, CKB, CNN1, CYCS, DCLK1, DPYS, FASN, FN1, GPT, HSPE1, LDHD, LTF, LYZ, MYH11, NT5E, PC, PPP1R1B, S100A1, S100B, SNCG, SPTB, TMLHE, UFM1
Column: IJE2019-2302753.nxml--Gene_symbol
Caption: 20 downregulated differential proteins and the top 10 upregulated differential proteins are shown in **Table 2**  List of differentially expressed proteins with top changing ratioS100BLDHDACACAUFM1FASNGPTMYH11HSPE1PCCNN1PPP1R1BALDH1B1DPYSDCLK1S100A1CYCSTMLHENT5ECKBCA3Ig heavy chain V-III region BROC1QCSNCGAPOBFN1SPTBLTFLYZIGHA1IGHA2

Paper: PMC6935805
